Gene lists read by software from the paper's tables and supplementary files (Rummagene). Names were converted to human gene symbols, whatever the organism studied; row order is not kept.

Genes (67): ADGRL3 SDK1 PTPRC UBL3 NTNG1 ADCYAP1 LIFR SPG7 CLDN6 ANGPT1 SH3BP5L PKP3 DNMT3A MBD2 RBP1 ANO1 OR8B8 HOMER3 BTG3 SEMG1 MAPK11 MITF USP46 CREB3L1 RNF40 MARCHF8 EFS LRRK1 ORC1 ZNF579 TENM2 GNG12 ARHGEF28 RTN1 MCFD2 GNG7 FGF6 WNT5A NSMCE2 IL33R PITPNM3 C5orf15 EPB41 NECAB3 TLK1 TEX44 TRPV4 SKAP2 PSTPIP2 ACOT7 ZNF816 NLRP7 COL6A3 CNRIP1 UAP1L1 TRIM72 ZNF33A PNO1 PRKAR1B WDR74 ADH5 NUDT5 DOCK2 KNDC1 GIPC2 PPM1B CDH13
Column: 13148_2017_408_MOESM5_ESM.xlsx-Blad1-Unnamed_1
Caption: gestational age, gender of the newborn, and cord blood cell type estimates (Additional file **5**)  Top 100 ranked CpG probes associated with prenatal anxiety. (XLSX 20 kb)

Genes (36): RNF39 MEI1 ANKDD1A CNMD CABYR CYP26C1 CTIF VWA7 CTHRC1 GABBR1 CLDN9 GCNT2 RASA3 CYP1A1 SLC4A11 KDM2B RPLP1 DLEU7 H1-0 ZNF575 CHCT1 SLC12A4 RER1 BIK CMPK1 DES GFRA4 EFS AFAP1L2 ARMH1 HDAC4 HOXC4 CLDN6 IL21R CITED1 HLA-DQB2
Column: 13148_2017_408_MOESM3_ESM.xlsx-Blad1-Unnamed_1
Caption: preprocessed, normalized methylation values to analyze the HM450 data. DMRcate identified 901 DMRs with **3**  Top 50 DMRcate results. (XLSX 17 kb)

Genes (7): PITPNM3 TP53INP1 ESRRG HS3ST2 PRSS50 PKP3 ZNF764
Column: 13148_2017_Article_408.nxml--RefGene_name
Caption: Subsequently, the comb-p tool was applied, returning ten DMRs (Table **2**)  Comb-p determined differentially methylated regions (DMR)TP53INP1PRSS50HOXC4PKP3ZNF764PPT2GABBR1PITPNM3ESRRGHS3ST2

Paper: PMC5627482
